Paper: PMC13713282
Source: Rummagene, which extracts columns of genes from supplementary tables. Genes are given as human symbols even where the study used another organism, and not in the table's order.

Column: DataSheet1.docx-0-Gene
Genes (6): BMAL1, GAPDH, PER1, VEGFA, CLOCK, PER2
